Paper: PMC6694630 (part 3 of 7)
Source: Rummagene, which extracts columns of genes from supplementary tables. Genes are given as human symbols even where the study used another organism, and not in the table's order.

Column: 13287_2019_1370_MOESM10_ESM.xlsx-P0_-_P3_Downregulated-p-value
Genes (1828): ARHGAP5 H2AC4 TERF2IP PNP TINAGL1 INTS5 HOXA7 MARS2 CLDN11 USP15 STAT3 H3C1 PDCD10 KPNA1 FBXO4 TFPI2 AXIN1 RPA2 PTGIS C1orf53 UBTF IGF2 ZWINT TNFRSF1B NQO1 GRAMD2B ITGBL1 ERBIN NDUFA2 LYZ BAG2 EIF4A1 SMAD1 MCM4 FKBP3 SPSB2 CYCS SNRPD1 CEACAM21 PLTP MTMR9 AURKB OCLN VARS1 MTREX FZR1 MYO5C PFN1 H4C8 PRKCE G3BP1 DARS1 PSMD6 PIN1 VPS45 LIMA1 FADD SPSB4 PKP1 CASP3 EXOSC5 STON2 FLII KPNB1 TOM1L2 RASSF7 GLRB ST8SIA4 HNMT PKP3 ANKRD30B HSD17B10 HSP90B1 CCDC51 MPC2 GPAM RNF11 HEBP1 GOLGA2 ELOC MYL6 SLC25A5 TUFM FGFR1 S100A4 ITCH PRKCD CEP350 RCC1 HNRNPAB USP19 DNAJA3 ACO2 CHPT1 CCNA1 IL6R GPRC5B PRMT1 RPL13 STXBP3 ILK BCL2L1 ADGRD1 RBM45 UBE2NL ABCB8 CDK19 AP2B1 RELA CEP70 FOXD4L6 PDE1C EED BBS1 LRRC4 COMP GIMAP5 FUBP3 PKN1 SLIT3 ADIPOR1 WDCP KRTAP20-1 UBASH3B PRDX6 CACYBP ARHGAP29 PPL VASP SMARCD1 BBX STK3 TNXB RPS27A TXLNA PCYOX1L PRKDC PRG2 IKBKE OFD1 UBE2V1 GTF2F1 COPZ2 CHD4 ANTXR1 PDZD2 RNF2 TTLL12 ITGA4 AP2A1 DEPTOR CHMP2A DDB1 ITGB3 CUL5 ASB2 SLC9A7 SNRNP200 UBL5 ANLN PABPC4 PIAS4 ARID4A SRSF9 SEMG1 GPRC5C HSPB2 SYNE2 PDE4DIP CNTRL ADAM33 CCNB1 JOSD2 UNK DDX21 BAG6 FBL KIAA1671 PSMA7 BDNF CCT7 RPL8 HBE1 KCTD12 TECR CDH18 SNCA PBX4 PTK2 IL20RB H3C13 CORO1A PNN LMO2 LRP5 UBE2D3 PHB1 DYRK4 EPN3 APRT RPS28 SNU13 SYPL2 PAXIP1 UNC5A VAMP8 MRPS23 RNF111 MYO1D HNRNPF STMN1 ACTB PPIL1 SYVN1 FAN1 GFAP PSMB6 TAL1 RPL35 CCL22 TANGO6 INPPL1 CCT6A CRBN RND3 DGCR2 S100A6 LRIG1 MYL12B CARD11 ATP6V1B1 DPPA4 RUVBL1 FUBP1 YBX1 PPP2CA EBF2 NUP210 LARS1 KRT4 LNX1 NAF1 VMP1 ACTA2 COL17A1 SNRNP70 MCM8 CCNI POLR3D IFNA8 LOXL4 PFDN5 PTPRS SAMHD1 SCRIB HMMR CDK15 ATP5ME AFAP1 TNF IVL TOP2A H3-3B EFNB1 RPL18 SEMG2 VIT HTT KRT6A DCN MED19 VCAM1 GALNT16 POLR2D UBQLN4 PDIA3 UBE2W EYA4 CDK1 CCND1 STX4 NSUN2 RNF32 FBLN1 DCUN1D3 XRCC6 SMAD9 H4C11 PPP1CB PPFIBP1 FOXRED2 POLR2L RFT1 DEDD NLGN2 DKK1 GRAMD1A TMX4 POLR2B DNAJC10 TUBA1A RPAP1 MAN1A2 UBE2D4 GLRX SCGB1D4 STXBP4 CSNK2A1 PHC2 NOP10 PKP2 TUBA1C CYP2E1 SOX2 HSPB1 PRKCB SPAG5 MYL4 MEOX1 MED28 MMP3 NUCLEOLIN MTX3 TCEANC TUBB2B SMAD5 SNW1 LAPTM5 H3C10 EIF3I MIER1 ARHGAP20 POLR3GL DDX11 ALDH7A1 KNSTRN DPYSL4 LVRN NRK YWHAE POLR3A YWHAQ CCNDBP1 DCD TMOD3 ANAPC1 SIRT4 PPID HSPA5 ZNHIT3 MIF BNIP1 EPS15 EIF4G1 CDC5L TMEM130 DDX17 USP18 GLIS3 ORC1 SP100 GAK ARFGEF2 SOCS1 MAPK3 BUB3 PRRC2C ESF1 LMNB1 IFT38 MRPL43 SNRPB2 SAV1 PDGFRA UBE2L3 MOSPD2 EIF4A3 PI16 ARHGAP36 ITGB1BP1 IQCB1 DERL1 CPED1 EMSY PI4KA YBX3 DAGLB IARS1 ESCO2 GTSE1 POLR1D ERP44 CCT4 OVCA2 CAD EHHADH WEE1 EXD2 TNPO1 ACP1 TNFRSF19 DLK1 MKX RCHY1 DECR1 DDX42 SERPINB2 H1-3 BTG2 RPL13A EHBP1 ACTG1 SNRPD3 POGZ TUBB8 RPS25 CDCA3 PSMC1 VWCE PSMD3 MUS81 KDELR3 KRT14 NTAQ1 EPRS1 GREM1 KDM5C ARNT2 RHOA H4C12 FKBP1A H2BC5 DSEL ID1 RPS4X CCM2 UNC119 UBE2K KCTD16 SQSTM1 SULF1 ECSIT BRCA1 NHERF1 LDOC1 CASP8 FDPS BECN1 APOE STXBP1 CCDC146 SMN2 SMAD7 JAK2 AGFG1 STX8 MEIS3 MYH9 H3C6 A2M ESRRB PTCH1 HBZ AP2S1 AMZ2 UHRF2 APBA3 GSPT2 SSRP1 TMEM183A MMP9 SOS1 TXNDC11 PKP4 PDCD6IP ITGAV RAB5C ACTN3 EXT2 RPL11 LGALS9 GMPS BAX PMAIP1 RFC1 FANCA HSPE1 PCMT1 TOX GLRX3 DDX3X RANBP10 CCNA2 RPS6 PNKP CSNK1A1 MORF4L2 DNAJC7 SYNCRIP SSTR1 EPPIN KRT72 OCIAD1 RPA1 YEATS4 PSMB2 USP2 WDR59 ADI1 ENTPD4 MET TUBA1B H3C3 MCM6 H4C13 PCCB RAN H4C14 FOXE1 ORC4 LTF SLC4A1 RPA3 LONP1 PSMA6 ATP7A RASSF1 BMI1 SMAD2 USP13 ZNF883 UBE2E1 MCCC2 UBAP2L LRP2 PLEKHF2 TOP1 DIMT1 FAT4 CKS1B CEP76 TRDN SLAMF1 KAT7 PAN2 AIMP2 IFIT3 HBG1 H1-2 ADRB2 DEFA1 CDKN2A HCN4 SKAP1 CAPNS1 CCT5 PCM1 IL24 HDAC1 FERMT3 CCDC85B CNOT1 HEATR3 CHAMP1 PRKAR1B ADGRE5 BBS2 ADAMTS1 S100A13 DST INSIG1 BARD1 VCP SLC7A14 EXTL2 BRPF3 FBXL18 SNRPD2 SLC2A1 AHNAK2 FXR1 ERMP1 VHL SMURF2 ESYT1 PCYOX1 TMEM178B IGF1 POLR2E PBX2 PRSS12 EWSR1 MCM10 MCCC1 TFEB PCNA USP32 PRKCG HAPLN1 TRIM49 CD81 NBN CSE1L SEMA3D VTN PSMA1 SEPTIN7 NDUFV2 MYBL1 RRAS2 PALLD NDUFS3 COPS6 CLIC1 SETD7 C7 A1CF CUL1 ATP2B1 EIF2A CDK9 MDC1 TMEM139 FBN2 NUFIP1 RPS15A PTPA S100A7 DIAPH3 SUGT1 TRIM63 ARRB2 SENP8 IGF2BP1 TXNIP CPA2 RPS18 RLIM HSPA8 ANXA2 RAB10 CTNNA3 TK2 HSP90AA1 TXLNG ROR1 IMMT PRDX2 HBA1 RFC2 BOLA2 FAM120A HGF MATR3 GSTK1 NAAA VCL DSP TTC9C H3-3A RUNX3 COIL ABO ATAD3A SFPQ PAX6 RCCD1 TPCN1 PPP1CA KPNA2 ARPC3 DYNLL1 MINDY3 NAA15 NEGR1 TUBGCP4 ZBTB26 AKT1 RPS2 SEC63 FOXO3 GTF2B TFRC ATP5F1B PHB2 CELSR1 B3GLCT GHITM CAND1 XRCC5 RPGRIP1L CD209 PSMB4 MDH2 PPP2R2D ID3 EFNB2 PDHA1 NCOA3 ERN1 NEDD4 HNRNPM TOR1A MYO19 H2BC14 TOMM34 MARK3 SACK1H STS TTLL3 TIAM2 PSEN1 RPS4Y1 IGFBP5 IFIT1B COMMD1 RAC1 PRSS2 YARS1 KMT2A ACACA TSC2 BTNL8 CDKN2C ACOX1 SF3B3 IL1A LIMCH1 DOCK6 PPP1CC SEC22A UQCR10 PLA2G1B ATP8B1 THSD4 UCHL1 H2AX LIG4 CFL1 H4C15 KRTAP2-4 THAP1 PPM1B ADRA2C LPL ABRAXAS2 SF3A2 KRT15 SSB SRPK2 UBR4 FRAT1 PKM HLA-DPA1 DUSP1 PRMT5 ILF3 TUBB6 EPN1 AKAP8 RUSC2 PIK3R2 KATNA1 ACTN1 FBXW11 BYSL TIAL1 PDE1A PCBP2 LRRC40 TCHH RBX1 NDUFC1 KLHL40 MRPS22 TRIP13 SENP6 BTG1 THRA PICALM PIM1 GRAMD1B ADD3 KRT17 WNT5A SUPT5H PFKL KNTC1 H4C9 SELENBP1 RIMS1 FBXO27 SEC31A RANBP9 TP73 RUNX2 RAP2B LATS1 PLEC SMURF1 TSC1 ERBB3 OBSL1 SNRPE PRKCA ZNF154 IGFBP6 HP1BP3 PSMB5 RNASE13 H2AC6 HNRNPK NTRK1 SHTN1 GRN SDHA ADRA2A REV3L RPE RPL10A JUP PYCR1 TSC22D4 HCN3 BST1 SRM CDC14A LRRK1 STIP1 SDCBP PPIA CDC34 GPN2 MYO1C ATPAF2 LRRC59 FOXL1 HNRNPH3 OSGEP HSPA1L RPL23 HCN2 NUP205 RBL2 MAPRE1 COPS5 H2AC11 H3C11 CLEC11A COX7A1 ANP32B KRT18 LARP1 LSM3 E2F1 CDK4 RPS3A CEBPA H3-4 HAX1 WDR77 TUBB2A SIRT3 ADA SETDB1 RPLP0 RBM3 DGCR6 SYNPO IFI27 SEC24C H3C14 H1-5 PDCD6 MANSC1 RPL17 JAK1 CSGALNACT1 PPP2R2A DDX39B STOM CCDC88A H3C2 RPTOR FAP BMPER TGFBR2 USP28 ZFP28 SPR NES IVNS1ABP MYH10 PSMC6 LYPD4 CHMP4B MCC ZFP41 CDK5 MARCHF5 LGALS1 RBM4 PECAM1 ADAMTS15 MRAP2 PTPRF ALDOA GIPC2 CDH1 XPO5 TPX2 CDT1 EGFR CDC73 RICTOR RRAGB TTPA MAB21L2 FAABTP GPR180 TRAF2 MTFR1L ARCN1 MYLK2 ZBTB14 FBXO6 ASNS MAST3 NEUROD1 NXF1 TRIM23 POTEI PAEP PIAS3 LRCH2 EIF4G2 NPDC1 SPTBN1 NAP1L4 GAB1 STK24 HIP1R SPSB3 GOLM1 AIMP1 H4C5 GRK5 UBC ATXN2L MTUS2 PTGR2 THRB TMEM186 OSBPL3 POLR1C NUP214 ACAT1 DUSP22 CDH2 TRIM21 HNRNPH1 VDAC2 CLK2 ANKRD37 PTEN CUEDC1 RPL12 RPS20 KANK2 RPL21 ROS1 DDRGK1 TRAF4 POLR2M KLHL20 IFNA10 RIPOR2 TNFSF9 GOLM2 SKP1 GRPEL1 FBXO21 C8B SDK2 HDAC2 ISG15 LYPLA2 TRPC4AP FLNB FGF5 USP5 COPG1 RRM2 PTN SUPT4H1 RPL26 OSGIN1 SVIL RPL22 LRRC58 CNTROB CUL3 TENM3 ALMS1 HNRNPA3 STAMBP STBD1 CSNK2B RAD23A DDX5 SND1 RPL9 RACGAP1 MTX1 CEP72 CORO1C CSTA FAF2 COPA HMGB1 GNB2 PKD1 ELAVL1 DDX1 COLQ SERPINE2 KRIT1 CALM1 VAPA NINL FMN2 PHLPP1 UNC5C INS PPP2R5A IMP3 SAP25 IFNA21 EDN1 RPS10 S100B SKIL TSPAN3 RPL36 ACOX3 PSMC2 ITGA8 MMP25 RAP1B ATF2 CMTM4 ADRA2B RAD50 IMPDH2 NALCN CCDC14 ST3GAL5 SLC25A6 EXOC8 KLK9 NPR3 H3C8 MANEAL CHUK ZNF507 ADGRG6 TCP1 MRE11 CCDC8 ENO1 PFKP TP53BP2 UBE2I GARRE1 GMCL1 ALG6 SMAD4 MAVS ELF4 RGS7BP TMEM17 CPA4 TPR UBE2D1 WNT2 FUS RSPRY1 CUL7 H4C1 MCM5 RHOJ TUBG1 BRD1 NIPAL3 SH3BP4 XIAP TELO2 PSMA3 CHRND OSBPL8 KAT2B PC FLNA ITGB8 LMAN2L FRMPD4 ABCE1 HDLBP KLF11 CAPZB NEDD8 FBXO2 APOA1 SRC HNRNPU PTPRQ UCHL3 PRELP EDNRA NAPA AP2M1 MSN CPSF7 MED29 DDX31 NTM HDAC3 BMP4 F2RL2 HSPA4 GINM1 MYO18A TP53 RPL38 MYH2 GCN1 FOS IGBP1 IFNA14 USP8 BANP NLK SYK PARP1 RBMX CDK2 POLR1B INTS6 UBE2D2 SLC25A24 GFRA1 ADM SLC14A1 RPSA ASAP2 TNIK TXN PLK1 CRYAB MPP7 ELOA GNG12 EFTUD2 MANEA DAB2 GSDME CDH13 LMNA CDKN1C SCGB1D1 HOMER1 DISC1 RNF126 ETHE1 GLMN RIGI ZNF671 CDH10 DHX15 IGSF21 PXN RPS11 PRDX3 APC DDAH2 SMR3B TNFRSF1A PPP2R1A EP300 SMAD6 CCDC120 SIRT2 NFRKB PSMB9 LRRC4C OTUB2 POLH KCNK2 MRPS7 RPL5 FBXO31 XPO1 KIRREL1 EIF3B EEF1E1 ALK DTNBP1 GSK3B CAPZA2 CCNE1 MYBL2 TUBB4B ITPR3 MATN2 SP1 H3C15 NUDC STARD5 SIRT7 SUMF2 DNAJB5 SNRPF POT1 TTYH3 LMX1B TWIST2 RAB3B ANO4 SPART VIM TCERG1 REL MAPK1 HACD1 ALYREF PRG3 MYO1B PSMD2 UNC5B OXTR USP20 MOV10 ANKRD17 RPS24 CDH8 NHP2 PUM1 IST1 NFKBIA EEF1B2 KRT9 LRRN4CL ARMC6 KRTAP10-1 UQCC1 HAUS1 PCDHGB1 NLRP10 LYPLA1 RPL10 UBE2M FAM20B MED26 UBE2E3 TOE1 PPP2CB BMERB1 MDM2 COL1A1 SNX25 RCAN2 CRK SLC1A1 ZNG1E PA2G4 VPS35 SHC1 RACK1 RPL4 NUCB2 HNRNPC MYC RAD21 CCNG2 MRPS31 AKR7A2 PRNP ADCYAP1R1 HNRNPL EIF3L UBE2N ATP5PO GPR50 CDKN1B MAP1LC3A IPO5 MYOZ2 IMPDH1 GAB2 KRT8 CANX GAS6 AHI1 MAPK9 SLC7A2 GRB2 BTRC NONO PTBP1 LPAR1 PON1 PRKD2 SIRT6 BCHE ARF1 SLC14A2 SF3B6 CDKN1A ANKRD1 KHSRP CHKA LBP MLLT6 PLA2G2A CBX1 FHL2 ATP7B ZBTB1 RPS7 C9 RPS21 NFKB1 H4C2 CCT8 RPS16 MCM2 KRTAP1-5 FARSB EIF4E BAMBI KCNJ5 EIF3E IFI30 NCOA1 NUDT18 NR2C2 NALF1 BRSK2 PBX3 FAM167A TMEM52B ENAH DNAAF2 SMTNL2 HSP90AB1 ILF2 DHX57 CDC37 TUBB DSG2 CLEC3B HNRNPR DOCK5 USP47 RSL1D1 SEC16A HNRNPA2B1 LSAMP LRPPRC HYOU1 GPN3 RPL27A FRMD8 TLN1 PAFAH1B3 TRAF3 TBK1 NUDT21 TUBGCP5 LPAR6 LEMD3 SENP1 LZTS2 ESR1 DBN1 ALOX12 HBG2 NOS2 DOCK11 C17orf58 VEPH1 TAGLN2 HK2 ALCAM CXCR4 PBX1 FAM180A PRR15 CLU BCAS3 EFCAB14 H3C7 IFIT1 USP4 ACTN4 ACBD3 SECTM1 BTD TRIM28 SEMA5A TOB1 MEIS2 IQGAP1 UPF2 CDK3 DAZAP2 KRT1 AGPAT5 RPS9 GREM2 AR DROSHA PHACTR4 RPL28 ZNF408 TUBA3C DKC1 UXS1 TGM2 DLG1 ATP10D MEIS1 WDR82 HRAS CEP192 EIF2S1 GPS1 KLF5 IKBKB NUP188 SCGB2A2 CASS4 DSG1 CDC27 CTNNB1 FCGR2A KRT19 AK2 GPRC5A CDC14B NPAT STIL HEATR1 RPS14 MED10 MID1 TMEM171 HGS SPSB1 INSIG2 CKAP2 CEP128 SCN9A H4C3 UBAC2 MOXD1 SFN ZZEF1 MID2 CCT3 HSPD1 HNRNPA1 CUL4A OPCML H4C4 ZFYVE1 ATP2B2 CDC20 RABEP1 INS-IGF2 LOXL1 ASPH WDFY3 DYNC2LI1 ISLR NEK7 SEC14L1 DSC2 CBLC RB1 LDHB NOTCH1 CAVIN2 NUP93 LDLRAD4 EPG5 CFAP107 SKP2 ST13 IKBKG H2BC13 HCN1 PSMB1 COPS7A UBA52 PTPN23 YWHAZ IRF8 PSMD13 ATG2B MAB21L1 RPL14 PTPRK DRG1 EFL1 POLR2G POLR2I EIF3K STK36 ASB6 ATG3 YTHDC1 HAVCR2 H2AC8 TSR3 ELN SPOCK1 TRIM54 FBXL15 PAMR1 TCF3 AURKA SNRPA1 DGUOK SFRP4 LDHA CBY1 MDFI RHOBTB3 RAC2 S100A1 MYL12A H2BC9 DES FOXB1 PHF12 AFDN FAM222A ADAMTSL1 H4C16 CCDC196 COPS2 TXNDC15 FN1 KRT16 EDEM2 PSMD9 MAN1A1 DNMBP MCM7 PDE1B PRDX1 PCCA MAPK6 LRRK2 NLGN1 BCL10 FOXO1 LRP6 ING3 GSTP1 IQSEC1 SNRPB CD2AP KRT5 SETX TIA1 B3GALT2 DNM2 PIH1D1 TRIM25 LATS2 TGFBR1 SBSPON PGBD3 IL1RAPL2 ARSK CD70 DNAJB6 TEK EIF3A RPL23A UCHL5 H2AC25 DPP4 RAB5B HERC5 H4C6 GRAMD1C CEP152 C11orf87 RTCB MBNL1 TMED7 NPM1 PLAUR DOK5 HNRNPDL HSPA1A NME7 CAPN1 SLC38A4 SEC61B UPF1 PSMD14 PIGL EVPL CDK6 WASL EEF1A1 SAMD12 TACR1 SF1 SVEP1 NCKAP5 CORO7 LTBP1 MIA2 NR3C2 GGA3 YWHAG KRT10 POLR2H RDH10 PPIH MIB1 SMCHD1 WWOX ZBTB42 NMRAL1 ENTPD5 CCNYL1 SNRPC PAPSS2 NCAM1 FGFR2 ABCA9 ORC5 SLC4A4 USP7 NTPCR LRRC17 IFIT2 RAD51 ATM HSPB6 EEF1D TXN2 AARS1 RPL30 NEDD9 ACTC1 DAZAP1 PRKN YWHAB TRAF6 SUV39H1 RPS5 IFNA5 MAPK11 BBS4 NDN SCN8A BBS7 CST9 RAPH1 HBA2 PSEN2 DSTYK TAFA3 SRI BOLA2B GAPDH DSC3 LINGO2 TWF1 H2BC18 SMARCA2 SMN1 TYMS ARF3 HNRNPD LGALS8 CAMK1 IFIT5 TARDBP CHEK2 PSME3 TINF2 CDH5 MAST1 SYMPK HNRNPA0 APP RPS17 IGF2BP2 GNB4 CBL DYNC1H1 PIGU LAMP2 CYP2C8 TARS1 POLR3C CLTA MEMO1 STUB1 SNRPA LURAP1L SDHB ZNF404 LRRN3 BLVRA CCT2 RAG2 MCM3 NT5E TNFRSF11B CEP250 NUP160 RPRD1B PCBP1 KLK7 RBBP8 INSM1 ANXA1 PRPF8 IL1R2 RPL7A TRADD FGF20 GIT2 MEF2C MID1IP1 EXOSC7 DSC1 ARF5 IPPK UBE2E2 RHOU SNX3 GALNT5 FBXW8 FGFR3 CLTC SEMA3C SNAPIN CNBP CDH6 PPP2R1B TUBB3 SNX7 SPDYA UBTD1 STXBP6 NAT10 FOXA3 IFNA2 RPS3 FGF9 SH3KBP1 APPL1 USP53 FRA10AC1 AP5B1 TAFA4 GMNN EEF2 CCND3 DEUP1 CCAR2 SMAD3 NEDD4L KPNA6 THAP12 STX5 POLR2C MEF2D TTR TNPO3 PTPN1 USP21 KEAP1 ARPC4 NAPRT NDFIP2 NTRK3 RPS19 DOLK VEGFA RNF7 UFD1 HELLS CAPZA1 TAF1 RBM14 DAPK1 CUL2 PSMD7 RNF20 UBB YY1 NDEL1 PON2 H2BC15 BRINP1 PTGER3 FBXW2 L3MBTL3 PABPC1 ADAMTS5 SDF4 HSPA1B RPLP1 SRP9 FES TPM3 ADSL

Column: 13287_2019_1370_MOESM10_ESM.xlsx-P0_-_P4_Downregulated-p-value
Genes (2469): RPL23A MMP3 TUBA1C NDFIP1 DSEL PFN1 CBY1 FBXL15 TGM3 FLNB CASS4 CSE1L GRAMD1B CASP7 FRAT1 HIF1A NCKAP5 CORO7 FDPS RNF5 PTK6 DHX57 TPCN1 PTK2B FAM107A DYNC2LI1 SRSF5 PPP1R18 AKAP8 UFD1 CCDC146 CCNB1 CHUK LMO4 SEC14L1 PRG3 CASP3 HNRNPA0 PCM1 FKBP3 FAT4 H3-3B DAGLB POLR2E MRPL43 TMEM216 RPS19 ERBB2 SOD1 XPO7 TNS4 LARS1 LATS2 ARID5A SHCBP1 TSR3 CDKN2C ACTA2 EXD2 S100B PDE1C YY1 NUP205 IGFBP5 PTN GLA INPP5D INTS5 FAM8A1 NLGN2 UBTF PRSS12 TPX2 FBN2 TSPAN3 SLC25A6 FOXB1 ACTB DGUOK ADGRG5 FLCN CDKN1C PARP1 EIF3A BAG3 ASIC4 PTEN EPN1 POLR2C TRAPPC2 TEX264 FCF1 CAV1 DDX31 BAG6 SEC24C MIF PDE1A AKAP12 SMAD2 NYNRIN XRCC6 CEP72 CDC20 FLII IFI27 AKT1 PRKDC MARK3 ARRB2 ITPR1 CEP57L1 KAT2B DUSP11 SP100 RNASE13 TERF2IP LGALS9 SUV39H1 CDH18 DNAJC19 STON2 CDC27 ZNF404 ALG8 HNRNPL TARS1 DNAJB6 NTRK3 MRPS18B PKM STUB1 ABI2 CRLF1 YTHDC1 IFNA14 RPL18 H1-4 CUL4A IFNA5 CEBPA PSMA6 RICTOR MDH2 CYP2S1 HNRNPH2 MYH9 MOSPD2 FBXO4 HP1BP3 STXBP3 LALBA CAD TUBA4A WDR77 PSMD13 SBSN MRPS22 ARSK NTAQ1 ENTPD4 RPSA ITGAV PFKFB1 USP5 SIRT3 NALF1 SETD7 LRP2 FXR1 SLC22A9 MTUS2 GLRB DNAJB11 HSPG2 BNC1 CDH2 LATS1 MDC1 DNAJC10 IL20RB RAB3A BAX KCNJ5 VEPH1 UBE2E1 TOP2A RPL15 PAXIP1 S100A3 SHBG GNB2 ARF5 STARD5 UBE2W LRRC2 DLG4 FBXW2 ERMP1 ACTN3 KRT8 MYC PLPP3 PPP1R14A TNPO2 HSPA1A AVPR1B SNRPA1 DRG1 DSG2 FAH LMNB1 TRAF3 H1-6 UQCC1 IQGAP3 CAT CPA2 ACACA IREB2 H3C11 CBR1 AFDN KRTAP2-4 NXF1 RPS11 FAM180A RAB11B LVRN NUP160 SMAD4 VSIG4 CSTA SND1 NFKBIA GOLGA7 ATP7B EEF1B2 SETX KATNA1 RPGRIP1L MRPS27 ATR ASB2 ANKRD1 RFC2 TTC9C CBS SYPL2 EXOSC7 YARS1 NUDC ITGB3 CLTA CFL2 UBA52 PSMA7 F2RL2 PGBD3 CRYGD BST1 GFRA1 IL1R2 CCNG2 RTCB DDX42 ANXA6 NFRKB DARS1 GSTK1 TRPC7 PTCD3 H1-5 ACBD3 SP1 RAD23A CELSR1 VMP1 TUBB2A RELA VASN MYO19 CEP350 PHLDA1 PRR15 MRPL11 LURAP1L HEATR3 SOS1 TRIM28 MBP CDK19 TENM3 SOCS6 HDAC3 NTRK1 GOLGA2 CDC73 TRADD RNF126 ASPH MAPK9 HSPA1B TOLLIP USP15 SPRTN SRSF11 PCNA ZNF207 PSMB6 ARRB1 INPPL1 MUS81 DKC1 TRIM49 HSPB8 NGF RPL10 UCHL3 SMAD6 UBAP2L IPPK HSPA4 ERBB3 OSGEP FAHD2A SNAPIN ABCA9 TNIK TLE3 USP32 LRCH2 CDK9 TGFB1 VPS35 CAPZA2 THSD4 TUBB8 TXNDC11 EEF1E1 USP7 IL31RA EFCAB14 ITCH IFIT3 ASAP2 SNAP29 C11orf87 CPA4 FBXO6 RRAD BCL2 AP3B1 NDUFS3 AGFG1 ALYREF ADAM10 DLK1 MOXD1 IFIT1B RUNX2 NUP85 EPHA4 LOXL2 ORC1 PSMC2 DGKI UBTD1 RPL14 MCCC1 MCC STIP1 SDF4 CHAMP1 CCT6A NIPAL3 STX5 ELOC PCCB EIF4E2 SCN5A DUSP1 EIF4G2 NCK2 KIF2A PPM1A EIF4EBP1 SF3B6 GPBP1 SORD KRT19 EFL1 LMNA NT5E L3HYPDH AP5B1 H4C16 TMEM109 KRT10 EDEM2 RBM3 RAC1 NRG1 ITGBL1 NCKIPSD UBE2NL SNX7 MTMR1 SF3A1 CD320 CFAP107 PC GRPEL1 DCUN1D3 ILF2 FGF2 SORT1 H4C6 CEP76 INTS12 POLR2B ACAT1 APOOL CDH10 VAPA TECR H2BC13 DYNC1I1 RAB3B SACK1D ESR1 LBP HABP4 XIAP HDAC2 GALK2 PPM1M LARP1 RPS27L FN1 MUC1 SERPINE2 WNT2 ZAP70 NKIRAS1 CAPZB PRKAR1B SSTR1 MYO5C FAN1 SMR3B SSRP1 CCDC8 RHOA PNN HNRNPK FGF5 ATP5ME UBE2K FGF20 PLA2G4A CDH1 NUDT16L1 NEUROD1 ZBTB42 DDX21 ZBTB26 UTP14A SH2D1A GMCL1 FRA10AC1 SEC22A SNRPB2 AURKA AIMP1 PRELID1 KRT6A CLASRP IRF8 SELL TXK HGS RBM14 SNCA VHL SNX25 CCNYL1 SFPQ MED28 TYMS LZTS2 ACTR2 ECSIT GLRX3 QDPR BATF3 TXNIP MCM8 TUBG1 TCEA2 PSEN1 FGL2 HDLBP NAPA TSC22D4 NUFIP1 AZGP1 CCNA2 DUSP14 POTEF UCHL1 DPEP2 HNRNPDL RNF7 BMPER ASPM ABCE1 SPINT2 ID1 GLIS3 PPP2R1A ZWINT BARD1 RPS25 ALG6 EXT2 USP21 TNFRSF1B HDAC1 IGFBP6 HGF THADA BSN OBSL1 GTSE1 JAG2 MAST1 SKAP1 KPNA1 IMPDH1 OCLN ARF3 ADIRF NUMBL CIP2A AK5 TFEB ATP8B1 ANP32B DHX40 GSDME CALM1 CLDN11 PSMD3 TP73 CD59 HMGA2 CHEK2 PPM1K ARCN1 FOXO1 VLDLR NCR3 TAFA3 RPN1 RUNX3 ZFP28 TP53 ANO4 ARF1 EIF3I CNKSR2 THAP1 HBD INTS6 VEGFA RABEP1 ETHE1 SPTBN1 PKP3 CPED1 SEC22C ABAT MCM4 SETDB1 CDK3 LRP5 DEDD MCM7 CANX XRCC5 ZBTB1 LPAR6 NR3C1 HAPLN1 KRT72 COASY LINGO2 TCTN2 SNRNP200 VENTX EIF1AX TESPA1 SMCR8 STBD1 CDC37 DLG3 SEC61B DDX39B WWC1 KRT2 ALPK2 LDLRAD1 TRIP13 NHERF1 H4C12 PRNP HNRNPU SYNE2 NOXA1 TRPC4 EXTL2 PCYOX1 IGFBP1 SLC31A1 CUL7 CFL1 ID3 HIBADH POTEI UBE2I HNRNPH1 WEE1 KAT7 ADAMTS5 RALGPS2 ABCD1 CLU PRPF8 LPL RPTOR HCK SLC4A2 DOCK11 CCND3 GFAP B3GALT2 KRTAP12-2 MAPKAP1 TMEM185A VPS33A KRTAP10-1 HBA2 ATPAF2 CEP128 PTPRR CEP192 ATP2A1 KMT2A NRN1 EIF3K SRSF7 NRG2 TNFRSF19 HSPB2 PPIA RCN2 MEMO1 SPAG5 EIF2S1 SMAD5 HNRNPR HK2 CITED2 MDM2 ING3 H2BC14 LDHB SVIL RPS17 LRP6 SPSB3 RIN1 UPF1 PHC2 SRI MAN1A2 PDGFRA PTPRF REL XPO1 SPAG1 RAP1B TLCD4 PTPN7 GEMIN4 PNKD SAP25 TWIST2 CLK2 ALB GMNN RPL26 PCYOX1L ZNF507 NECTIN2 ADRA2A ATP10D CASP6 TMEM171 KNSTRN KIAA1671 CSNK2B RPS27A CD209 SENP1 ABRAXAS2 PFDN5 SYVN1 MYL4 LDHAL6B RBL2 FUS KRTAP10-3 TRPC3 PIK3R1 KCNK6 SEMG1 PCMT1 YEATS4 TIA1 CARD11 RPS23 AIMP2 HEATR1 KRTAP20-1 BTD ALDH1B1 RPLP0 CUL3 COL1A1 SF1 RNF2 SF3A2 PTPN6 POLG2 AP1M2 CCAR2 SERF2 DYNC1LI2 PSME3 DNAJA2 LIMCH1 SOCS3 DOCK5 ST3GAL5 HLA-B HNRNPLL HAND2 ATP7A PCCA IL6ST TRIM41 SNRPD2 LNX2 DAB2 LRRN4CL LAPTM5 EEF1D BCL2L1 HMGA1 SLC39A4 RPL22 MRPS17 NCAM1 RPL36 H3C10 TXN2 GOPC TRAF6 MRPS34 ADAMTS1 RANBP10 DSTYK UBE2D2 CDKN1B ZNF154 PTPN1 COMTD1 BTG2 KPNA2 SACK1H MCM3 DDX11 GAK CIART HMGB1 ACTG2 H4C9 PTPRH CPSF7 MCM5 AMFR S100A1 H3C1 H3C15 MID1IP1 CDCA3 MAP3K7CL TFG PTPRK TCERG1 FAHD1 FAM167A TGFBR2 ITGB1 TSC2 AVPI1 PIAS3 RSPRY1 ACTBL2 MIA2 NPAT SACM1L OSBPL5 PRKCA H1-3 RPS15A YWHAE LRRC40 TAFA4 BBS4 TLN1 NEFL SLC25A11 RPS3 NIPSNAP3A PIN1 BRD1 EIF2A PDCD6 UBASH3B H2BC18 VDAC2 NPR3 STK24 INS SCGB1D4 TGFB2 PPP1CB TPM3 RAB11FIP4 GPRC5C SDK2 ATG3 H2BC15 PHGDH PDF DUSP18 ACTN1 ADRA2B IL1A APRT MET CARD9 FAABTP HSPA5 STS SRP9 FARSB C1QBP SF3B3 ITK FBXO2 CCND1 GJA1 NME7 EIF3L CD44 SCRIB CKS1B SHC3 S100A10 PLEC DOCK6 EFNB2 USP19 SPPL2B CDH16 FUBP1 EIF4G1 SUPT5H INS-IGF2 IL24 GDF5 BBS7 SPSB2 AIFM1 RCHY1 EDA PRKAR2A SECTM1 MTREX NEDD9 MDH1 PTPN11 TGM2 SENP6 CCT4 SELENBP1 USP28 ACP1 FHL1 VCL PRKD2 PLA2G2A TNF FAS NFKB1 H3C7 FLNA SNRPA RNF11 TNP1 PUM1 RAMAC EVPL ATP2B1 TNFRSF10B SPAG11A NUDT21 MRPS31 FER MYH1 LIMA1 RIGI ZNF488 NTM SMARCD1 H4C14 DHX15 BOLA2B DSC1 SIRT1 USP47 CDC14A IQSEC1 EIF5 MINDY4 RCC1 ADA SH3KBP1 OSBPL3 FBXW8 TNPO1 MCM2 TMED7 TUBA1B JOSD2 HBE1 ACO2 UGP2 NIPAL2 BMP4 CASP9 PLEKHA5 PFKP PGM2 PLCG1 RAD51 TRAPPC9 MTMR2 NPDC1 PDK1 UNC13B SCN9A STX8 DDB2 RHOU NRK PABPC1 DNAJC7 IFIT5 TMEM260 APC UBE2A EIF4ENIF1 ATP2A2 FUBP3 KPNB1 ARG1 DPYSL4 SLC25A17 NBN CDC23 UBE2M MRPL38 HNRNPC BMP7 ITGB2 GOLM2 SPSB4 KIF11 FBL NUCB2 LGR4 ANXA3 CSNK1A1 FAM168A IFNA21 GRM7 XRCC4 RPL13A HOMER3 ANGPTL1 UBE2N CDK15 ACTN4 AMOTL2 RBBP8 H2AC8 YBEY EEF2 UBE2D3 LBH ARHGAP29 KIRREL3 SNRNP70 RPL12 MORF4L2 DYNC1I2 EXOSC5 PSMC6 CDC5L CBL HSPA8 CSPG5 FBXW11 HNMT SHTN1 RAB5C COMP MAPK1 CC2D1A FMC1 AKAP13 JSRP1 TNFRSF1A FANCA USP2 VIM USP53 ACOX3 NTPCR H4C4 ADAM2 SRSF1 CAPN2 RAD50 HMGN2 GSTP1 SMAP2 ANKRD17 CHPT1 RPAP1 HBG2 WASL GSPT2 FNIP1 CRADD PSMC1 SAV1 RPS14 FZR1 POLR3C FAM124B EZR PABPC4 SDHB JUP PCBP2 LTBP1 TNXB TNP2 KANK2 RPLP1 MRPS14 G6PD EIF4E USP13 PLOD2 ARHGAP20 CCL22 H4C13 RPL17 CRYBA1 GABRB3 IARS1 EPGN CAVIN2 EIF4A1 HACD2 ENO1 PRR20A FGFR2 PAPPA2 SLC25A41 HNRNPF GREM2 EHBP1 LNX1 CRYAB FOXO3 MRPS26 NONO MSN GPAM GTF2F1 LRRK1 COLQ HAND1 CEACAM21 DNM2 BBS1 UNK TMEM186 CUL1 HMGN1 PLA2G1B AARD KRT13 PTGER3 KCTD16 LRP1 CCT8 NCR1 ACOT7 FLG TARDBP CDKN2A PKD1 PIAS4 SFRP4 TUBB3 HNRNPD BTNL8 RALBP1 LACC1 EIF3B TUBGCP3 TUBB4B NMUR2 ABL2 POTEE SUPT4H1 MEST UBQLN4 FBLN1 SNU13 CD53 PTPA VPS26B TPR CCT7 CST6 TXLNA SNX3 ISG15 DHX29 MYL12A KNTC1 NF2 APOA1 MATN2 FRMD8 EP300 SYMPK SSB NAALADL2 SLC25A5 FGFR1 PPIG NDUFV2 PLD1 MDFI OSBPL8 SHC1 APPL1 PRDX2 PTPN12 DYNLRB1 JAK1 MAST3 IKBKB EFNB1 HNRNPH3 OMG AP2M1 TANGO6 SQSTM1 PRDX5 NAAA RPS21 KLK9 SVEP1 GPN2 EBF2 LRRN3 FERMT3 TRAPPC6A CD9 UBAC2 SNRPD3 PPP1CA KRT77 ARMC6 TOB1 RPL21 HCN3 TRIM63 LYPD4 TOM1L2 HCFC1 ZBTB14 KRT16 MTMR10 SYNCRIP KLF5 TUBGCP5 KEAP1 PTPN23 DNAAF2 YBX1 H2AC4 MARCHF5 HSPB1 COX7A1 H2BC9 ESD APBA3 CHN2 TBXA2R SYK KRT6B SMCHD1 MAP1B GOLT1B PRKAG3 LRPPRC SLC25A24 RPL11 DDX3X EID3 SMURF1 KDELR3 AR AP2A1 USP4 SFI1 ASB5 RAN HSPD1 DYNC1H1 UBR4 MON2 UNC119 SLC38A4 TELO2 GAPDH NLGN1 KDM5C TAS2R7 EGFR RPS6 NLRP10 ESCO2 H1-2 ARHGAP5 RAB8A TRAF2 PSMB1 POLH H4C2 H3C3 DYNC1LI1 GPS1 RLIM DAZAP2 AP2S1 SIRT4 OTUB2 RPA2 SEMA3D RND3 AURKC TRIM33 SEC16A IGBP1 ISLR KAZALD1 KDM1A DIAPH3 PECAM1 CORO1A WDCP TNS2 TBCB RPRD1B PPP2CA IMMT PTK2 CASP12 UCHL5 LOXL1 BHLHE40 NDUFC1 IFI16 TBK1 RPL4 ADGRG6 PPP2R1B LYPD6 NUCLEOLIN IGSF21 TMEM183A SOCS1 RPL13 EIF4A3 LDLRAD4 RPS20 HECW2 RHOBTB3 STK36 AP2B1 USP18 MYH10 LMAN2L KRTAP1-5 SPOCK1 BTRC KCTD12 SH3BP4 RPS10 TK2 YWHAB H4C1 TAGLN2 PTGR2 SDCBP CASP2 STXBP6 TMEM52B SYNPO CLIC1 ZMAT4 RPS9 RAD21 CLEC3B REV3L AXIN1 OPCML GIMAP5 SLC14A2 DDA1 EED ANTXR1 ALMS1 ATP1A1 RGS7BP SBSPON PPP2CB SEC31A BLMH HSP90AA1 NOS2 HAX1 TXNDC15 PSMD6 TRIM58 SKIL ZSCAN29 GARRE1 IBTK FOXD4L6 GIT2 FOXE1 ALCAM MANSC1 ADGRE5 CUL2 HYAL3 LOXL4 SRSF3 ELN WWC3 SIN3B CHMP2A ABL1 RPL5 PDZD2 NOTCH2 RPL7A TCEANC GRM5 OCIAD1 ALOX12 TNPO3 HLA-DPA1 MED19 PHB1 HMMR GLI3 TUBGCP4 IFNA2 HNRNPUL2 CASP14 TUBB6 ATP5PO CNPY3 LPCAT3 TRPV6 SCPEP1 MIER1 IL1RAPL2 HBB RPA3 CDK2 TINF2 VAV2 ITGA8 RNF31 BCL10 CYP3A4 GMPS E2F1 FRMPD4 MAPK6 CCDC88A YWHAZ H4C8 PSMA3 LGALS1 BCAR3 RHOJ LENG8 PIK3R3 MCM10 ZCCHC10 FBXO27 GSK3B DERL1 ANAPC1 ADGRD1 CNBP GAB1 MYO1C S100A13 OR51E2 XPO5 PSMD14 ALDH7A1 PRKN HERC5 NPM1 PPP2R2A ATM DNAJA1 DOLK MYO6 ILK PIP5K1A SYP LRP8 HNRNPAB TRPC5 LGALS9C PPL CMTM4 CBX1 ARPC4 DDB1 HR NES AHI1 APOC2 IFNA8 SIRPB1 PKP1 KBTBD7 NCF1 NMT2 MYL12B CRYAA MAP1LC3C BRPF3 RBFOX1 NIN GCN1 DDX5 PTGES3 PPME1 NMRAL1 ESF1 POLR2G SFN KRT15 SMURF2 ITGB8 EPN3 ARHGAP36 HS2ST1 DGCR2 MYH2 CCDC183 PALLD NEGR1 MAPK11 KRT18 MATR3 RBCK1 SEMA5A SLC9A7 CHD4 UBA5 RACK1 IQGAP1 RASA1 APOE DDX17 CNOT9 PMAIP1 ODF2L KRT9 C1orf53 IKBKE PIK3R2 ARID4A UBE2D1 ELOA TCP1 LTF TPRA1 RPL9 MYLK2 DISC1 DSTN PSMB5 CNOT1 FSCN1 CDK4 LYPLA2 AURKB CHRNA3 RPL8 YWHAQ HMBOX1 CCNA1 BUB3 BYSL TCTN3 CCM2 CYP2C8 NUP188 TOE1 RPS28 PPP1CC NHP2 CEP152 EGF TXN USP8 ATF2 CENPA NLK PAFAH1B3 RDH10 HOMER1 CDK5 PLEKHF2 SLC4A1 HBA1 EDNRA G3BP1 AKR1B1 ATXN2L VAV1 SGTB RHOXF2 MLLT6 COL17A1 ERN1 GIPC2 SCN2B ARL6IP5 SLC7A2 SIRT7 RASSF7 AFAP1 SAMD12 RACGAP1 IPO5 MMP25 ADAMTSL1 LGALS8 SKP1 GNG12 MRAP2 CCT5 LSM3 UBE2E2 NEDD4 BTG1 DSC3 CRKL AGPAT3 PDCD6IP COPG1 FBXO31 PRG2 EPPIN RPS5 RPL28 CCNE1 PDXK KPNA6 IGF2 RNF111 STK3 FOXL1 PCGF1 SPSB1 PKP4 PI4KA MEDAG LRRC4C PON1 GRAMD1C EGR1 H1-1 FAF2 SULF1 MBOAT7 HLA-A ABO MYOZ2 NUP214 SIRT2 MAGOH RAD23B VPS4B CAMK1 TFPI2 SMAD9 POLR3D SOCS7 TMTC3 SMAD7 DAZAP1 SH2B3 SAFB CD82 CCT2 TAF12 PKN1 BRSK2 DEFA1 C7 PLCG2 IFNA10 FBXL4 CXCR4 PDE4DIP NOTCH1 HAVCR2 ZBTB32 TIAL1 CSNK2A1 IST1 PRKCB GRIN2B CDC34 CTNNAL1 PSMD4 DPPA4 LRRC59 CCNDBP1 ILF3 ADSL NAXD NR1H2 DTNBP1 TOMM34 AVP NHERF2 SEMA3C MYBL2 EHHADH TTR RPL30 HIBCH RPL31 RRAGB CAPZA1 SRPK2 SMN2 EDN1 DBN1 ZNF638 MARS2 AKAP5 STXBP1 SUGT1 TMX4 ITPR2 H2BC5 MEF2C NFE2L2 EWSR1 POU5F1 RAC2 TIAM1 CD81 PTPN20 PTCH1 ALDH6A1 HELLS RPL38 EPRS1 CD2AP VWCE BRINP1 PHF12 PSMB2 H4C3 TFRC MAN1A1 COPS5 RPS16 WWOX STIL PACSIN2 ADIPOR1 POLR3A HBG1 CPT2 FRMD1 STX4 NAF1 MTX3 PDIA4 LTN1 ADRA2C NQO1 GREM1 DGCR6L PXN EPHA1 MAP6 ACTC1 AMZ2 CNTRL GRAMD2B COPA MED31 H2AC11 THRB MRPS28 EMSY IQCB1 ZC3H18 ATP5F1B HNRNPM KIRREL1 DYNLL1 HSD17B10 CBLC WDR59 RBFOX2 ZNF408 MED29 PSMB4 RRM2 RPS27 SNRPD1 HTT SNW1 DAB1 BLVRA GGA3 SNX17 COIL RPL23 DUSP29 ADD3 PAPSS2 CAND1 MTX1 VAMP8 MCM6 DBT GRN POLR2D SEH1L DSP RRAS2 HSPE1 TRPC4AP JADE1 CYCS GPR180 SNRPB AP3M1 BANP NUP93 H4C5 ACTN2 CHMP4B FKBP1A NINL PPP4R3B PHB2 FAP NUTM1 ESRRB UPF2 FOXD4 MRE11 MKX YBX3 NCSTN PIK3C3 RIMS1 UBE2L3 BCHE DCD MID2 DDRGK1 FBXL18 PHLPP1 TOR1A LRIG1 OFD1 DOK5 NCOA3 SPR CSK ADRB2 ASB6 KRT5 SAAL1 PRDX6 CRYGC TUBA3C MBNL1 HSP90B1 ATAD3A CCDC85B TCHH EPG5 DES CSGALNACT1 CACYBP POLR1D PRDX1 ACOX1 PON2 GSK3A SLC1A1 CDC25C PIK3CA CD8A CUL5 PRELP ST8SIA4 GRIN1 RPS4Y1 DCN CSDE1 RAB5B PSMD2 H3C8 GAMT PSMA1 KIFC3 DSG1 UQCRB HSPB6 TTN CCDC51 GPN3 UHRF2 INSIG2 DEPTOR BBS2 GLMN PSMD7 FES NCK1 TINAGL1 TRPC6 HSD17B14 MTMR6 APP RCCD1 LEMD3 PCDHGB1 RBPMS P2RY1 AVPR1A RUVBL1 STRBP GAB2 MID1 DUSP22 USHBP1 DSC2 SERPINB2 NR2C2 ADAM33 S100A7 ENTPD5 SAMHD1 DYRK4 PA2G4 SPICE1 MPP7 PSMD9 NDRG1 ADI1 JAK3 TAL1 KRT1 VPS45 MBNL3 CDC42 GOLM1 FGFR3 PTGIR ANLN CASP8 C8B KLC3 RPS2 TCF3 PTPRQ CD27 MAS1 OVCA2 NR3C2 NOP10 ORMDL3 IFIT2 NUDT18 CEP250 CCDC85C HSP90AB1 PICK1 SIGMAR1 TTLL12 RBM4 CTDNEP1 GLT8D2 RAB10 PLK1 GLRX FNIP2 FLNC TGFB3 IVL COMMD1 ALDOA PTPRS CTNNB1 GHITM KHSRP ERBIN FGD4 CPNE7 L3MBTL2 NALCN PLD2 ATP5F1A BOLA2 POLR1B CDKN1A H3C2 RANBP9 CDH5 COPS2 KLF2 PLTP TUBB RAP2B L3MBTL3 CST9 ARFGEF2 TGFBR1 NEK7 LRRC4 PFKL CDK6 VTI1B MAP1LC3A PI16 PIDD1 STMN1 RPA1 ELAVL1 LSAMP CFTR VCAM1 CAMK2A SNRPC GDA CDH13 PRKCD CDT1 PSEN2 TRPC1 DNAJA3 CCT3 H2AC25 DKK1 LGALS9B S100A4 TFPT TBC1D2 RBM45 SRM PRMT1 LRRC58 CAPN1 CDH8 MTFR1L PDHA1 WDR82 USP20 ZNRF4 INSM1 SDC2 H4C15 GABARAP IGF1 EPS8 SENP8 MED10 HAUS1 SIAH1 GINM1 TOX WWC2 TPTE2 IMPDH2 CNTROB TMPRSS11B ZNG1E MEOX1 GPR183 MAPK7 TRDN APLP1 NANOG BAMBI LPAR1 PGM1 MAVS H2AC6 TACR1 STYX POLR1C ARPC3 COPZ2 LGALS3BP ANXA1 RASSF1 MED26 H3C13 PRSS2 RPL27A UQCR10 DPP4 RAG2 CUEDC1 ROR2 YWHAG TEK ORC4 PRDX3 BRAF PTPDC1 PDE4D GRB2 DDX20 UBE2E3 KRTAP8-1 PRKCG PIK3CB ORC5 MAPRE1 RAE1 MRPS25 CDK1 IFT38 CRYBB2 STAMBP DUSP21 RGS4 ENAH SLC4A4 TUFM KCNK2 TRIM54 MCCC2 ATP6V1B1 HNRNPA3 RPS7 CCNB2 TRIM23 WNT5A POLR3GL A1CF MGMT ATG2B PPM1F TUBB2B TMEM178B BMPR2 NUMB MIP SMAD3 ATP2B2 TBC1D7 VARS1 DIMT1 MYO18A PTBP1 RPS4X TMED3 TRAF4 CCNI NUP210 EYA4 LYPLA1 SDHA STXBP4 TNFSF9 ZC3H10 RUSC2 GRAMD1A AGPAT5 HCN2 MRPS23 FAM20B NDEL1 CYP2E1 H3-3A PDIA3 RBX1 TUBA1A SOD2 B3GLCT CTNNA3 CNOT6L PIM1 ERC2 FMN2 NEDD8 SEPTIN7 CDH6 FANCG EPS15 POPDC3 RNF6 VCP VTN MTOR GRB7 SSR1 TPM1 EFTUD2 FERMT2 FCGR2A MEF2D DECR1 PRKCE PYHIN1 HIP1R RFT1 CASR FBXO25 NAA15 BBOX1 TNS3 POLR2I RNF20 SKP2 RPE BRCA1 BBX DLG1 DDX1 ASNS DUSP19 CCNL2 POLR2H IGF2BP2 RIOK1 LDOC1 RFC1 SIRT6 HCN4 SLAMF1 POLR2L ROR1 ANKRD37 NSUN2 ASGR1 TP53BP2 DEUP1 TXLNG MINDY3 PCBP1 S100A6 AK2 KRT17 CHKA NDUFA2 CEP70 STARD7 EIF3E LONP1 SNRPE TIAM2 OSR2 OXTR DNAJB5 ACTG1 SEC63 RB1 PAX6 MICU2 PPFIBP1 SCGB1D1 C8A ENPP6 RNF32 FOXD1 SEMG2 PDE1B PPID TOP1 APLP2 NUP98 LDHA ZFP41 RPL10A LYZ H3C14 AARS1 NAT10 MOV10 LMO2 MTMR9 STAT3 SLC39A11 WDFY3 MTMR8 HMGB3 SYNE3 PPARG ADCYAP1R1 PCDH20 LDLR RCAN2 SLC7A14 PNP STOM PIH1D1 PAN2 THRA STK11IP SRSF10 CKAP2 HNRNPA1 SUMF2 L1CAM KRT14 NOG VASP TPTE BCAS3 FAM120A PRKCH H3-4 UBL5 ZNF671 SMARCA2 MANEAL UQCRH ESYT1 GALNT5 RBMX H2AX BCAS2 PHACTR4 IL6R DROSHA MYL6 RAB29 PYCR1 PRMT5 ALK GPRC5B CD40LG SMTNL2 CLTC IKBKG CHRND KRTAP19-5 ZZEF1 OAZ3 PLAUR ANKRD30B HCN1 CLEC11A YWHAH JAK2 FGF9 OGG1 COPS6 NDFIP2 POGZ ITGA4 EEF1A1 FOS POLR2M SPAG9 PRRC2C CD70 TMEM17 MRPS7 RPS18 GPR50 JADE2 H3C6 CEP290 NCOA1 PTGIS TNFRSF11B FOXA3 ANXA2 SPART ITGB1BP1 EMP1 INSIG1 LIG4 CRK ERP44 CDC14B IFIT1 AHNAK2 UBB RGS2 HSPA1L FBXO21 FHL2 ACIN1 SNRPF PXMP2 RAB2A NDN NAPRT SRC BMI1 NTN4 PPIL1 ZNF692 SLC2A1 SCN8A TAF1 AKR7A2 KLHL40 PNKP MPC2 RIPOR2 IGF2BP1 UBE2V1 KLK7 TTYH3 PKP2 CCDC14 IMP3 COPS7A CS TRIM21 PGD ABCB8 IKZF3 RBM24 TEX35 UBE2D4 BNIP1 MMP9 NAP1L4 KRT4 PAEP ATP6AP2 GCLM PIGU KRTAP4-2 RPS24 FOXRED2 C9 HDAC6 SLC14A1 MAGED1 THAP12 HNRNPA2B1 PICALM GTF2B MANEA LRRC17 TMEM139 ZNF746 RAPH1 RPS3A UBC SCGB2A2 HBZ ILKAP NEDD4L SCLT1 HRAS CAPNS1 KRTAP19-7 SMN1 HYOU1 XPO4 ROS1 FAM187B POT1 RSL1D1 UFSP2 PDCD10 SMAD1 H4C11 PPIH EXOC8 RNF41 ACTA1 ZFYVE1 A2M DAPP1 LAMP2 GPI GOT1 YAE1 SPDYA PSMB9 VAV3 SRSF9 GPRC5A ELF4 PPM1B ITPR3 RPL35 CARM1 KLF11 MASP1
